Paper: PMC9135399
Gene lists read by software from the paper's tables and supplementary files (Rummagene). Names were converted to human gene symbols, whatever the organism studied; row order is not kept.

Column: elife-75526-supp5.xlsx-table1-DAP
Caption: considered, which left us with 2772 and 3818 correlations for amplifications and deletions, respectively (**Supplementary file 5**)  Protein-level Spearman correlations between differentially abundant proteins on amplified/deleted chromosomes and their co-complex members on other chromosomes, and groups of proteins and protein pairs, related to Figure 4
Genes (153): ABCB1 ABCF2 ADA AGO2 AKAP9 APP APPL1 ARL1 BAZ1B BOD1 BRAF CAND1 CANX CDK5 COG3 COG5 COG6 CP CPN2 CRNKL1 CS CSE1L CTSA CUL4A CYCS DAG1 DDX27 DIS3 DLD DNAJC3 DSN1 DYNC1I1 EEA1 EGFR EIF2B5 EIF2S2 EIF3B EIF3E EIF3H EIF6 ERC1 ESYT2 EXOC4 FAF2 FASTKD5 FIS1 FKBP1A GCN1 GEMIN5 GET4 GRPEL2 GTF2F2 GTF2I HINT1 HMGB1 HNF4A HNRNPA2B1 HOOK3 HSP90B1 HSPA4 HSPA9 IKBKB INTS6 ITCH JADE2 KIF3B KPNA3 LAMB2 LMO7 LRP1 LYN MACROH2A1 MAD1L1 MAT2B MATR3 MET MIOS MKLN1 MRGBP MRPL15 MRPS26 NAP1L1 NAPB NCOA2 NDUFA2 NDUFS4 NELFCD NOP56 NPM1 NUDCD3 OGDH PAXBP1 PCCB PDCD6 PDS5B PDXK PEX1 PFKL PIGT PLCG1 PLOD3 POT1 PPIA PPP1R12A PPP2CB PRKAR2A PRPF6 PTK2 PTK2B PTPN11 RAB5A RALY RB1 RB1CC1 RBCK1 RBM28 RBM39 RPN2 RUVBL1 SCAMP1 SDHA SEPTIN7 SLC25A3 SND1 SORBS3 SRC SRI STAU1 STX16 SUB1 SUCLA2 TAF6 TAF7 TGM2 THOC3 TNKS TOMM70 TOP1 TRAPPC10 TRMT10C TUBB1 TUBGCP3 UBE2N UBE2V2 UIMC1 VAPB VDAC1 VPS33A VPS36 WNK1 YWHAB ZC3HC1 ZMYM2

Column: elife-75526-supp5.xlsx-table1-Partner
Genes (1046): ABCB1 ACD ACIN1 ACTA2 ACTB ACTG2 ACTL6A ACTN1 ACTR5 ACTR6 AFG3L2 AIFM1 AIMP1 AIMP2 AKT1 ALYREF AMFR ANP32A ANXA2 ANXA6 ANXA7 APAF1 APBB1 APP AQR ARF1 ARFIP2 ARID1A ARMC8 ASH2L ATF2 ATG101 ATG13 ATXN7 AUP1 BAG5 BAG6 BANF1 BARD1 BCAR1 BCAS2 BCCIP BCL10 BICD2 BIRC3 BOD1L1 BOP1 BRCA1 BRD8 BRIX1 BSG BUD13 BUD31 BZW1 C1QBP C9orf72 CACTIN CALM1 CALR CAMK2D CASP8 CAV1 CBL CBX3 CBX5 CBX8 CCNA2 CCNB1 CCND1 CD2BP2 CD44 CD47 CDC34 CDC37 CDC40 CDC5L CDCP1 CDH1 CDK1 CDK12 CDK2 CDKN1A CDKN2A CENPB CFAP20 CHAF1A CHD4 CHD8 CHUK CIRBP CNKSR1 CNN3 COBLL1 COG1 COG2 COG4 COG5 COG7 COG8 COLGALT1 COPS2 COPS3 COPS4 COPS5 COPS6 COPS7A COPS8 COXFA4 CPN1 CPSF2 CPSF6 CRBN CREBBP CRNKL1 CSNK2A1 CSNK2A2 CSNK2B CTBP1 CTCF CTDP1 CTIF CTNNB1 CTNNBL1 CTTN CUL1 CUL2 CUL3 CUL4A CUL4B CWC15 CWC22 CWC27 CXXC1 DAD1 DAP3 DARS1 DCTN1 DDB1 DDB2 DDOST DDX1 DDX17 DDX20 DDX21 DDX23 DDX28 DDX39B DDX3X DDX41 DDX46 DDX5 DEK DEPDC5 DERL1 DERL2 DGCR8 DHX15 DHX16 DHX30 DHX38 DHX8 DHX9 DIAPH1 DICER1 DLST DMAP1 DNAJB1 DNAJC8 DNM1L DNMT1 DPY30 DROSHA DTX3L DVL2 DYNC1H1 DYNC1LI1 DYNC2H1 DYNC2I2 DYNC2LI1 DYNLL1 DYNLL2 DYNLRB1 DYNLT1 DYNLT2B DYNLT3 E2F4 E2F6 EBNA1BP2 EED EEF1A1 EEF1E1 EEF1G EEF2 EFTUD2 EGFR EIF2B1 EIF2B2 EIF2B3 EIF2B4 EIF2S1 EIF2S3 EIF3A EIF3C EIF3D EIF3E EIF3F EIF3G EIF3H EIF3I EIF3J EIF3K EIF3L EIF3M EIF4A3 EIF6 ELAVL1 EMD EP400 EPC1 EPC2 EPRS1 EPS15 ERBB2 ERC1 ERCC2 ERCC3 ERCC6 ERLEC1 ERLIN2 ESR1 ESYT1 EWSR1 EXOC1 EXOC2 EXOC3 EXOC5 EXOC6 EXOC7 EXOC8 EXOSC1 EXOSC10 EXOSC2 EXOSC3 EXOSC4 EXOSC5 EXOSC6 EXOSC7 EXOSC9 FAF2 FAM8A1 FASTKD2 FBL FBXW11 FER FN1 FOXO1 FOXO3 FOXO4 FRG1 FUS FXN FXR1 FYN G3BP1 GALNS GAPDH GCA GEMIN2 GEMIN4 GEMIN6 GEMIN7 GEMIN8 GID8 GLB1 GLG1 GNL3 GPAA1 GPATCH1 GPS1 GRB2 GRB7 GRPEL1 GRSF1 GTF2A1 GTF2A2 GTF2B GTF2E1 GTF2F1 GTF2I GTF3C1 GTF3C2 GTF3C3 GTF3C4 GTF3C5 H1-10 H1-3 H2AC18 H2AX H2BC3 H3C1 H4C1 HCFC1 HCFC2 HDAC1 HDAC2 HDAC3 HEXIM1 HK1 HMGB2 HNRNPA1 HNRNPA2B1 HNRNPA3 HNRNPC HNRNPDL HNRNPF HNRNPH1 HNRNPK HNRNPM HNRNPR HNRNPU HNRNPUL1 HOOK1 HOOK2 HSD17B10 HSP90AA1 HSP90AB1 HSPA1A HSPA4 HSPA5 HSPA8 HSPD1 HTATSF1 HTT HUWE1 IARS1 IGF2BP1 IGF2BP3 IK IKBKG ILF2 ILF3 ING3 ING4 ING5 INO80 INO80C INTS1 INTS10 INTS2 INTS3 INTS4 INTS5 INTS7 INTS8 INTS9 IQGAP1 IQGAP2 ISY1 ITGA2B ITGA5 ITGA6 ITGAV ITGB1 ITGB3 ITGB4 ITGB5 JAK1 JUP KANSL1 KARS1 KAT2A KAT5 KAT7 KAT8 KDM1A KDM6B KGD4 KHDRBS1 KIF3A KLHL12 KMT2A KMT2D KPNA1 KPNA2 KPNA3 KSR1 LACTB LAMA5 LAMC1 LARS1 LAS1L LCK LCP2 LIG1 LIG3 LIN7A LMNA LMNB1 LRPPRC LSM2 LSM3 LSM4 LSM6 LSM7 LSM8 LUC7L2 LUC7L3 LYAR LYRM4 MAD2L1 MAEA MAGOH MAGT1 MALT1 MAP2K1 MAP2K2 MAP2K5 MAP3K3 MAP3K7 MAPK1 MARK2 MAT1A MAT2A MATR3 MBD3 MCM2 MCM4 MCM6 MCRS1 MEAF6 MED12 MFAP1 MIS12 MMP14 MMP9 MORF4L1 MORF4L2 MOV10 MPHOSPH8 MPO MPRIP MRGBP MRPL1 MRPL10 MRPL11 MRPL12 MRPL13 MRPL14 MRPL15 MRPL16 MRPL17 MRPL18 MRPL19 MRPL2 MRPL20 MRPL21 MRPL22 MRPL23 MRPL24 MRPL27 MRPL28 MRPL3 MRPL30 MRPL32 MRPL33 MRPL34 MRPL35 MRPL37 MRPL38 MRPL39 MRPL4 MRPL40 MRPL41 MRPL42 MRPL43 MRPL44 MRPL45 MRPL46 MRPL47 MRPL48 MRPL49 MRPL50 MRPL51 MRPL52 MRPL53 MRPL54 MRPL55 MRPL9 MRPS10 MRPS11 MRPS12 MRPS14 MRPS15 MRPS16 MRPS17 MRPS18A MRPS18B MRPS18C MRPS2 MRPS21 MRPS22 MRPS23 MRPS24 MRPS25 MRPS27 MRPS28 MRPS30 MRPS31 MRPS33 MRPS34 MRPS35 MRPS5 MRPS6 MRPS7 MRPS9 MSH2 MTA1 MTA2 MTIF2 MYBBP1A MYH10 MYH9 MYO1C MYO1E NAP1L1 NCBP1 NCBP2 NCOA1 NCOA3 NDUFA1 NDUFA10 NDUFA11 NDUFA12 NDUFA13 NDUFA3 NDUFA5 NDUFA6 NDUFA7 NDUFA8 NDUFA9 NDUFAB1 NDUFB1 NDUFB10 NDUFB11 NDUFB2 NDUFB3 NDUFB4 NDUFB5 NDUFB6 NDUFB7 NDUFB8 NDUFB9 NDUFC1 NDUFC2 NDUFS1 NDUFS2 NDUFS3 NDUFS5 NDUFS7 NDUFS8 NDUFV1 NDUFV2 NDUFV3 NEIL1 NEIL2 NELFA NELFB NELFE NEU1 NFKB1 NFKB2 NFKBIB NFRKB NHERF1 NMI NOLC1 NONO NOP58 NPM1 NPRL2 NPRL3 NSL1 NUCLEOLIN NUDT21 NUP93 OGT OS9 OSTF1 OTUB1 OXSR1 PABPC1 PARD3 PARP1 PAXBP1 PCCA PCNA PDCD6 PDGFRA PDIA3 PDRG1 PDS5A PEF1 PELP1 PES1 PEX26 PEX6 PFDN2 PFKL PHF20 PIGK PIGS PIK3C2A PIK3C2B PIK3R1 PIN1 PKD2 PLCG1 PLCG2 PLRG1 PMF1 PML PNN POLA1 POLA2 POLB POLD1 POLD2 POLD3 POLD4 POLE POLE2 POLE3 POLE4 POLR1A POLR1B POLR1D POLR1E POLR1G POLR2A POLR2B POLR2C POLR2E POLR2H PPIE PPIF PPIH PPIL1 PPIL2 PPIL3 PPM1G PPP1CA PPP2R1A PPP3CA PPP3R1 PPWD1 PRIM1 PRIM2 PRKACA PRKAR2A PRKAR2B PRKCD PRKCI PRKDC PRMT1 PRMT5 PRORP PRP4K PRPF18 PRPF19 PRPF3 PRPF31 PRPF4 PRPF40A PRPF6 PRPF8 PSEN1 PSEN2 PSMA1 PSPC1 PTCD3 PTEN PTGES3 PTMA PUF60 PWP1 PXN RAB5A RABEP1 RABGEF1 RACGAP1 RAD21 RAD50 RAF1 RAN RANBP9 RARS1 RASA1 RBBP4 RBBP7 RBBP8 RBCK1 RBM14 RBM15 RBM17 RBM22 RBM25 RBM28 RBM39 RBM8A RBMX RBX1 RCOR1 RELA RFC1 RFC2 RHOA RIN1 RIPK1 RMND5A RNF2 RNF31 RNPS1 RPA1 RPA2 RPA3 RPL10 RPL10A RPL11 RPL12 RPL13 RPL13A RPL14 RPL15 RPL17 RPL18 RPL18A RPL19 RPL21 RPL22 RPL23 RPL23A RPL24 RPL26 RPL27 RPL27A RPL28 RPL29 RPL3 RPL30 RPL31 RPL32 RPL34 RPL35 RPL35A RPL36 RPL36A RPL37A RPL39 RPL4 RPL5 RPL6 RPL7 RPL7A RPL8 RPL9 RPLP0 RPLP1 RPLP2 RPN1 RPN2 RPS11 RPS12 RPS13 RPS14 RPS15 RPS15A RPS16 RPS17 RPS18 RPS2 RPS23 RPS24 RPS29 RPS3A RPS6 RPS7 RPS8 RPS9 RREB1 RSF1 RSL1D1 RUVBL2 SAP130 SAP18 SAP30 SART1 SCAF8 SCAMP2 SCAMP3 SCYL2 SEC13 SEC16A SEH1L SEL1L SENP3 SEPTIN11 SEPTIN8 SEPTIN9 SETD1A SETD1B SF1 SF3A1 SF3A2 SF3A3 SF3B1 SF3B2 SF3B3 SF3B4 SF3B6 SFPQ SGCE SGF29 SH3KBP1 SHARPIN SIN3A SIN3B SKIC8 SKP1 SLC25A5 SLU7 SMARCA2 SMARCA4 SMARCA5 SMARCB1 SMARCC1 SMARCC2 SMARCD1 SMARCE1 SMC1A SMC3 SMCR8 SMNDC1 SMU1 SNF8 SNRNP200 SNRNP27 SNRNP40 SNRNP70 SNRPA SNRPA1 SNRPB SNRPB2 SNRPC SNRPD1 SNRPD2 SNRPD3 SNRPE SNRPF SNRPG SNRPN SNU13 SNW1 SNX1 SNX2 SNX4 SORBS2 SOS1 SP1 SPEF2 SPEN SPG7 SPOP SPTAN1 SRC SRCAP SRP14 SRPK1 SRRM1 SRRM2 SRRT SRSF1 SRSF11 SRSF2 SRSF3 SRSF4 SRSF5 SRSF6 SRSF7 SRSF9 SSB SSRP1 STAM2 STAT6 STK39 STRAP STT3A STT3B STX12 STX6 SUB1 SUCLG1 SUDS3 SUMO1 SUPT16H SUPT3H SYF2 SYMPK SYNCRIP SYVN1 SZT2 TAB1 TAB2 TADA3 TAF1 TAF10 TAF11 TAF12 TAF13 TAF15 TAF2 TAF3 TAF4 TAF5 TAF5L TAF6 TAF6L TAF7 TAF9B TARBP2 TARDBP TBP TCERG1 TCOF1 TERF1 TERF2 TERF2IP TEX10 TFIP11 TGFBRAP1 THOC1 THOC2 THOC3 THOC5 THOC6 THOC7 TIMM23 TIMM44 TIMP1 TINF2 TLE1 TLN1 TNFRSF1A TNIP1 TNKS TNKS2 TOMM22 TOMM5 TOP1 TOP2A TOP2B TRA2B TRADD TRAF2 TRAF7 TRAPPC1 TRAPPC11 TRAPPC12 TRAPPC2 TRAPPC2L TRAPPC3 TRAPPC4 TRAPPC5 TRAPPC6A TRAPPC6B TRAPPC8 TRAPPC9 TRIM27 TRRAP TUBA1A TUBB TUBB1 TUBG1 TUBGCP2 TUFM TUSC3 TXNL4A U2AF1 U2AF2 U2SURP UBAP2L UBE2J1 UBE2V2 UBL4A UBR5 ULK1 UPF3B URI1 USP22 USP39 USP9X UTRN VAMP3 VAV1 VCL VCP VDAC1 VDR VPS11 VPS16 VPS18 VPS25 VPS39 VPS41 VPS72 VPS8 VTI1B WASL WBP11 WDR11 WDR12 WDR24 WDR41 WDR5 WDR59 WDR82 WDR83 WTAP XAB2 XRCC1 XRCC5 XRCC6 YBX1 YBX3 YEATS4 YES1 YWHAE YWHAG YWHAH YWHAQ YWHAZ ZCCHC8 ZFP91 ZFYVE27 ZNF207 ZRANB2 ZWINT

Column: elife-75526-supp5.xlsx-table2-DAP
Genes (221): AFG3L2 AKAP1 AKAP13 AKT1 ANP32A ANXA2 AP1B1 AP1G2 AP4E1 APEX1 APOL1 ARHGEF7 ARID4A BAG5 BBS7 BLOC1S4 BORCS6 BPTF CALM1 CAMK2D CASC3 CBX4 CBX8 CCT8 CEP131 CHAD CHD3 CHMP1A CHMP1B CIB1 CKB COA3 COG1 COG3 COG6 COL1A1 COMMD6 COPS3 COX5A CRKL CTBP1 CTDP1 CUL4A DDX42 DGCR8 DHX15 DIS3 DNAJC3 DNAJC7 DVL2 DYNC1H1 EDC3 EIF2B2 EIF2S1 EIF3D EIF3J EIF3L EIF4E EIF4ENIF1 ELP2 EWSR1 FANCI FBLN5 FERMT2 FIP1L1 FLOT2 G3BP2 GIT1 GLG1 GNA13 GPS1 GRN GRPEL1 GSKIP GTF2A1 GTF2F2 HDAC5 HEXIM1 HGS HMGB1 HNRNPD HTT IDH3A IFT27 INPP5K INTS6 IPO4 IQGAP1 IRF9 ITGA3 ITGB4 KARS1 KAT7 KCTD12 KPNA3 KPNB1 LACTB LAMA3 LGALS1 LGALS3 LIG3 LMO7 LUC7L3 LYAR MAP2K1 MAP2K3 MAP2K4 MAPK1 MAPK3 MBD1 MIDEAS MIS12 MPRIP MRPL1 MRPL27 MRPS31 MTA1 MYH10 MYH9 MYO1C MYO5B NAA15 NCOR1 NEDD4 NEDD4L NEK9 NF2 NFKB1 NHERF1 NHERF2 NOP10 NUFIP2 NUMB OSGEP PALS1 PARVB PCCA PDIA3 PDS5B PFKL PHB1 PHKB PI4KA PICK1 PKM PML POLR2A PPIL2 PPP3CA PPP6R2 PRMT5 PSMA6 PSMB6 PSMC1 PSMC6 PSME1 PSME2 PSME3 PSPC1 RAB27A RABEP1 RALBP1 RANBP1 RARA RCCD1 RNF31 RPL19 RPL26 RPTOR SCAMP2 SEC23A SEC24B SEPSECS SEPTIN9 SERPIND1 SIN3A SMAD2 SMAD4 SMARCE1 SMURF2 SNAP23 SNRPD1 SNU13 SNX1 SORBS2 SPAG9 SPTLC2 SRP14 SRSF2 ST13 STAT3 STRN3 STX4 SUCLA2 SUPT16H TIMM21 TLE3 TMED10 TOMM22 TP53BP1 TRAPPC6B TRAPPC8 TSLIG3B TTR TUBGCP3 UBE2L3 UBE3A USP7 VAPA VPS18 VPS25 VPS35 VPS36 WDR19 WDR20 WNK4 XRCC6 YES1 YWHAH ZFYVE26 ZMYM2

Column: elife-75526-supp5.xlsx-table2-Partner
Genes (1330): ABCF2 ACIN1 ACTA2 ACTB ACTG2 ACTL6A ACTL6B ACTN1 ACTN4 ADAR AFF1 AIMP1 AIMP2 AKAP13 AKAP5 AKT1 AKTIP ALYREF AMOT AMOTL1 AMOTL2 ANKRD28 ANP32B AP1AR AP1B1 AP1G1 AP1M1 AP1M2 AP1S1 AP1S2 AP1S3 AP2A1 AP3B1 AP3B2 AP3D1 AP3M1 AP3M2 AP3S1 AP3S2 AP4B1 AP4M1 AP4S1 AP5B1 AP5S1 AP5Z1 APC API5 APOA1 APPL1 AQR AR ARHGAP17 ARHGEF1 ARHGEF2 ARHGEF6 ARHGEF7 ARID1A ARID1B ARID2 ARID4B ASF1A ASF1B ASH2L ATF7IP ATP2A2 BANF1 BANP BARD1 BAZ1A BAZ1B BBIP1 BBS1 BBS2 BBS4 BBS5 BBS9 BCAS2 BCCIP BCL2 BCL6 BIRC3 BLOC1S1 BLOC1S2 BLOC1S3 BLOC1S5 BLOC1S6 BLVRA BORCS5 BORCS7 BORCS8 BRCA1 BRD7 BRIX1 BRMS1 BRMS1L BSG BUD13 BUD31 BZW1 C1QBP C3 CABIN1 CACTIN CALM1 CALR CAMK2D CAND1 CAPG CAPZA1 CAPZB CARM1 CBFB CBL CBX3 CBX4 CBX5 CCDC22 CCDC93 CCNB1 CCNC CCNT1 CCT2 CCT3 CCT4 CCT5 CCT6A CCT7 CCT8 CD151 CD2AP CD2BP2 CD44 CD63 CD9 CDAN1 CDC37 CDC40 CDC42 CDC5L CDCA5 CDH1 CDK1 CDK12 CDK7 CDK8 CDK9 CDT1 CDYL CENPB CENPC CENPH CENPI CENPK CENPL CENPM CENPN CENPO CENPT CENPU CFAP20 CHAF1A CHAF1B CHD3 CHD4 CHEK1 CHERP CHMP1A CHMP2A CHMP2B CHMP3 CHMP4A CHMP4B CHMP4C CHMP5 CHMP6 CHTOP CHUK CIRBP CLIP1 CLNS1A CLTC CMC1 CNN3 CNOT1 COA1 COA3 COBLL1 COG1 COG2 COG4 COG5 COG6 COG7 COG8 COMMD1 COMMD10 COMMD2 COMMD3 COMMD4 COMMD5 COMMD7 COMMD8 COMMD9 COPB2 COPRS COPS2 COPS4 COPS5 COPS6 COPS7A COPS8 CORO2A COX15 COX4I1 COX6C CPSF1 CPSF2 CPSF3 CPSF4 CPSF6 CRBN CREBBP CRK CRNKL1 CSDE1 CSNK2A1 CSNK2A2 CSNK2B CSPG4 CTBP2 CTCF CTDP1 CTNNB1 CTNNBL1 CTTN CUL1 CUL2 CUL3 CUL4A CUL4B CWC15 CWC22 CWC27 DAP3 DARS1 DAXX DCP1A DCP2 DCTN1 DDB1 DDB2 DDX1 DDX17 DDX20 DDX21 DDX23 DDX39A DDX39B DDX3X DDX41 DDX46 DDX5 DDX6 DEAF1 DEK DET1 DGCR8 DHX15 DHX16 DHX38 DHX8 DHX9 DIAPH1 DICER1 DISC1 DKC1 DNAJB1 DNAJC8 DNM1L DNM2 DNMT3B DNTTIP1 DOCK7 DPF2 DRAP1 DROSHA DSN1 DTL DTNBP1 DVL2 DYNC1H1 DYNC1LI1 DYNLL1 DYSF E2F4 E2F5 EBNA1BP2 EDC4 EEA1 EED EEF1A1 EEF1E1 EEF1G EEF2 EFTUD2 EGFR EHMT1 EHMT2 EIF2B1 EIF2B3 EIF2B4 EIF2B5 EIF2S2 EIF2S3 EIF3A EIF3B EIF3C EIF3D EIF3E EIF3F EIF3G EIF3H EIF3I EIF3K EIF3L EIF3M EIF4A1 EIF4A3 EIF4G1 EIF6 ELAVL1 ELN ELP3 ELP4 ELP5 ELP6 EMD ENTPD1 EP300 EPN1 EPRS1 ERCC2 ERCC3 ERCC6 ERCC8 ERH EWSR1 EXOSC1 EXOSC10 EXOSC2 EXOSC3 EXOSC4 EXOSC5 EXOSC6 EXOSC7 EXOSC9 EZR FANCD2 FANCI FAU FBL FBN1 FBXW11 FKBP15 FKBP1A FKBP8 FN1 FOSB FOXO1 FOXO3 FOXO4 FRG1 FUS FXN G3BP1 GAPDH GAR1 GATAD2A GATAD2B GCFC2 GCN1 GEMIN2 GEMIN4 GEMIN5 GEMIN6 GEMIN8 GIT2 GNB1 GNG2 GNL3 GPATCH1 GRIP1 GSE1 GSK3B GSPT2 GTF2A2 GTF2B GTF2E1 GTF2E2 GTF2F1 GTF2F2 GTF2H1 GTF2H2 GTF2H3 GTF2H4 GTF2I H1-1 H1-10 H1-3 H2AX H2BC3 H3-3A H3C1 H4C1 HAT1 HAX1 HCFC1 HDAC1 HDAC2 HDAC3 HDAC4 HDGF HDLBP HES1 HEXIM1 HGS HIRA HJURP HMG20A HMG20B HMGB1 HMGB2 HMMR HNRNPA1 HNRNPA2B1 HNRNPA3 HNRNPC HNRNPDL HNRNPF HNRNPH1 HNRNPK HNRNPL HNRNPM HNRNPR HNRNPU HNRNPUL1 HOOK1 HPS3 HPS5 HPS6 HSP90AA1 HSP90AB1 HSPA1A HSPA4 HSPA5 HSPA8 HSPA9 HSPD1 HTATSF1 HTT HUS1 HYCC1 IARS1 IDH3B IDH3G IFT122 IFT140 IFT172 IFT20 IFT22 IFT25 IFT46 IFT52 IFT54 IFT56 IFT57 IFT74 IFT80 IFT81 IFT88 IGF2BP1 IGF2BP3 IK IKBKB IKBKE IKBKG ILF2 ILF3 ILK ING1 ING2 ING4 ING5 INSR INTS1 INTS10 INTS12 INTS2 INTS3 INTS4 INTS5 INTS7 INTS8 INTS9 IQGAP1 IQGAP2 ISY1 ITCH ITGA11 ITGA2 ITGA2B ITGA4 ITGA6 ITGB1 ITGB2 ITGB3 JADE1 JADE2 JADE3 JUN JUND KAT2B KDM1A KDM4A KDM6B KDM8 KGD4 KIF11 KIF23 KIF4A KLC1 KMT2A KNL1 KPNA1 KPNA2 KPNA3 KPNB1 KXD1 LACTB LAGE3 LAMA5 LAMB1 LAMB2 LAMC1 LAMTOR2 LAMTOR3 LARP7 LARS1 LCOR LEMD3 LENG8 LGALS1 LGALS3 LIG4 LMNA LMNB1 LMO7 LRPPRC LSM2 LSM3 LSM4 LSM6 LSM7 LSM8 LUC7L2 LUC7L3 LYAR LYN LYRM4 MAGOH MAML1 MAP2K2 MAP3K20 MAP3K5 MAP3K7 MAP3K8 MAPK1 MAPK14 MARK2 MATR3 MBD2 MBD3 MCC MDC1 MDM2 MEAF6 MECP2 MED1 MED21 MFAP1 MLLT1 MLST8 MOV10 MPDZ MPP4 MPP7 MRPL10 MRPL11 MRPL12 MRPL13 MRPL14 MRPL15 MRPL16 MRPL17 MRPL18 MRPL19 MRPL2 MRPL20 MRPL21 MRPL22 MRPL23 MRPL24 MRPL27 MRPL28 MRPL3 MRPL30 MRPL32 MRPL33 MRPL34 MRPL35 MRPL37 MRPL38 MRPL39 MRPL4 MRPL40 MRPL41 MRPL42 MRPL43 MRPL44 MRPL45 MRPL46 MRPL47 MRPL48 MRPL49 MRPL50 MRPL51 MRPL52 MRPL53 MRPL54 MRPL55 MRPL9 MRPS10 MRPS11 MRPS12 MRPS14 MRPS15 MRPS16 MRPS17 MRPS18A MRPS18B MRPS18C MRPS2 MRPS21 MRPS22 MRPS23 MRPS24 MRPS25 MRPS26 MRPS27 MRPS28 MRPS30 MRPS31 MRPS33 MRPS34 MRPS35 MRPS5 MRPS6 MRPS7 MRPS9 MSH2 MTA1 MTA2 MTIF2 MTOR MYBBP1A MYCBP MYL12A MYL6 MYO1E NAP1L1 NASP NBN NCBP1 NCBP2 NCOA1 NCOA3 NCOA6 NCOR1 NCOR2 NCSTN NDC80 NEIL1 NEIL2 NEURL4 NFKB1 NFKB2 NFKBIA NFKBIB NFKBIE NHP2 NMI NOLC1 NONO NOP56 NOP58 NOS3 NOTCH1 NPHP4 NPM1 NQO2 NSL1 NUCLEOLIN NUDT21 NUP93 OGT OPTN ORC2 ORC3 ORC4 ORC6 OTC P2RX7 PABPC1 PAG1 PAIP1 PAK1 PARD3 PARP1 PATJ PAXBP1 PAXIP1 PBRM1 PCCB PCM1 PCNA PCNT PDCD2 PDCD4 PDE4B PDGFRA PDRG1 PDS5A PDXK PDZK1 PFDN2 PHB2 PHC1 PHC2 PHC3 PHF10 PHF21A PHF21B PHF5A PHKA1 PHKG1 PHLPP1 PHLPP2 PI4K2A PI4KA PIN1 PKN1 PLCB3 PLRG1 PMF1 PML PNKP PNN POLB POLR1A POLR1B POLR1D POLR1E POLR1G POLR2A POLR2B POLR2C POLR2D POLR2E POLR2F POLR2G POLR2H POLR2I POLR2J POLR2K POLR2L POU2F1 POU2F2 PPIE PPIH PPIL1 PPIL2 PPIL3 PPM1G PPP1CA PPP1R12A PPP2CA PPP2R1A PPP3CB PPP3R1 PPP6C PPP6R1 PPWD1 PRAME PREB PRKAR2A PRKAR2B PRKCA PRKCD PRKCZ PRKDC PRKRIP1 PRMT1 PRMT5 PRP4K PRPF18 PRPF19 PRPF3 PRPF31 PRPF4 PRPF40A PRPF6 PRPF8 PSMA1 PSMA2 PSMA3 PSMA4 PSMA5 PSMA7 PSMB1 PSMB2 PSMB3 PSMB4 PSMB5 PSMB6 PSMB7 PSMC1 PSMC2 PSMC3 PSMC4 PSMC5 PSMD1 PSMD10 PSMD11 PSMD12 PSMD13 PSMD14 PSMD2 PSMD3 PSMD4 PSMD5 PSMD6 PSMD7 PSMD8 PSMD9 PSME3 PTEN PTK2 PTK2B PTMA PUF60 PWP1 PXN PYM1 RAB11A RAB11FIP2 RAB5A RAB8A RABGEF1 RAC1 RACGAP1 RACK1 RAD1 RAD21 RAD50 RAD9A RAF1 RALBP1 RALY RAN RAPGEF1 RARS1 RASA1 RASAL2 RBBP4 RBBP7 RBBP8 RBCK1 RBL1 RBL2 RBM14 RBM15 RBM17 RBM22 RBM25 RBM28 RBM39 RBM8A RBMX RBP4 RBPJ RBX1 RC3H1 RCAN1 RCOR1 RCOR3 REL RELA RELB REST RHOA RIN1 RING1 RIPK1 RNF11 RNF2 RNPC3 RNPS1 RPA1 RPA2 RPAP1 RPGRIP1L RPL10 RPL10A RPL11 RPL12 RPL13 RPL13A RPL14 RPL15 RPL17 RPL18 RPL18A RPL21 RPL22 RPL23 RPL23A RPL24 RPL27 RPL27A RPL28 RPL29 RPL3 RPL30 RPL31 RPL32 RPL34 RPL35 RPL35A RPL36 RPL36A RPL37 RPL37A RPL39 RPL4 RPL41 RPL5 RPL6 RPL7 RPL7A RPL8 RPL9 RPLP0 RPLP1 RPLP2 RPS10 RPS11 RPS12 RPS13 RPS14 RPS15 RPS15A RPS16 RPS17 RPS18 RPS19 RPS2 RPS20 RPS21 RPS23 RPS24 RPS25 RPS26 RPS27 RPS27A RPS28 RPS29 RPS3 RPS3A RPS4X RPS4Y1 RPS5 RPS6 RPS7 RPS8 RPS9 RPSA RREB1 RSF1 RSL1D1 RSL24D1 RTCB RUNX1 RXRA SAC3D1 SAP130 SAP18 SAP30 SAR1B SART1 SCAF8 SCAMP1 SCAMP3 SCAP SCMH1 SCRIB SCYL1 SCYL2 SDHA SEC23IP SEC24B SEPHS1 SEPHS2 SEPTIN11 SEPTIN7 SEPTIN8 SETD1A SETDB1 SF1 SF3A1 SF3A2 SF3A3 SF3B1 SF3B2 SF3B3 SF3B4 SF3B5 SF3B6 SFPQ SH3KBP1 SHARPIN SHC1 SHCBP1 SIKE1 SIN3A SIN3B SKIC8 SKIL SKP1 SLC11A2 SLC25A3 SLC25A5 SLU7 SMAD1 SMAD2 SMAD3 SMAD4 SMARCA1 SMARCA2 SMARCA4 SMARCA5 SMARCB1 SMARCC1 SMARCC2 SMARCD1 SMARCD2 SMARCD3 SMARCE1 SMC1A SMC2 SMC3 SMC4 SMG6 SMN1 SMNDC1 SMU1 SNAP23 SNAPIN SNF8 SNRNP200 SNRNP27 SNRNP40 SNRNP70 SNRPA SNRPA1 SNRPB SNRPB2 SNRPC SNRPD1 SNRPD2 SNRPD3 SNRPE SNRPF SNRPG SNRPN SNU13 SNW1 SNX1 SNX2 SNX4 SNX6 SP1 SPAG9 SPC24 SPEF2 SPEN SPG11 SPI1 SPTAN1 SPTLC1 SPTLC3 SRC SRCAP SREBF1 SRP14 SRPK1 SRRM1 SRRM2 SRRT SRSF1 SRSF11 SRSF2 SRSF3 SRSF4 SRSF5 SRSF6 SRSF7 SRSF9 SSB SSRP1 SSU72 STAG1 STAG2 STAM STAM2 STAMBP STAT1 STAT2 STAT3 STAU1 STK38 STRAP STX11 STX12 STX6 STX7 SUCLG1 SUDS3 SUMO1 SUPT16H SUPT5H SUPT6H SURF1 SUV39H1 SVIL SYF2 SYMPK SYNCRIP SYTL3 TAB1 TAB2 TAF1 TAF10 TAF11 TAF12 TAF13 TAF15 TAF2 TAF3 TAF4 TAF5 TAF6 TAF7 TAF9 TARDBP TBL1X TBL1XR1 TBP TCERG1 TCF4 TCF7L2 TCOF1 TCP1 TDP1 TERF2 TERF2IP TFDP1 TFIP11 TFRC TGFBR1 TGFBR2 TGFBRAP1 TGM2 THBS1 THOC1 THOC2 THOC3 THOC5 THOC6 THOC7 THRA TIMM21 TIMM23 TIMM44 TIMM50 TINF2 TLE1 TNFRSF1A TNIP1 TNIP2 TOE1 TOMM20 TOP1 TOP2A TOP2B TP53 TP53RK TPRKB TRA2B TRADD TRAF2 TRAP1 TRAPPC1 TRAPPC10 TRAPPC11 TRAPPC12 TRAPPC2 TRAPPC2L TRAPPC3 TRAPPC4 TRAPPC5 TRAPPC6A TRAPPC8 TRAPPC9 TRIM25 TRIM27 TRIM28 TRIM3 TRIM33 TRIP6 TSLIG2 TSPYL5 TTC21B TTC7B TTC8 TUBA1A TUBB TUBB1 TUBG1 TUBGCP2 TUBGCP4 TUBGCP5 TUBGCP6 TUFM TXNL4A U2AF1 U2AF2 U2SURP UBA52 UBAP2L UBE3A UBN1 UBQLN1 UBQLN2 UBR5 UPF3B USP1 USP39 USP46 VAMP3 VAMP7 VAMP8 VDAC2 VDR VIM VPS11 VPS16 VPS26A VPS26B VPS29 VPS33A VPS36 VPS41 VPS8 WAS WASL WBP11 WDFY2 WDR11 WDR35 WDR48 WDR5 WDR5B WDR77 WDR83 WIPF1 WRAP53 WRN WTAP WWC1 WWTR1 XAB2 XRCC1 XRCC4 XRCC5 XRCC6 YBX1 YWHAB YWHAE YWHAG YWHAQ YWHAZ YY1 ZAP70 ZBTB33 ZC3H13 ZCCHC8 ZCRB1 ZEB1 ZEB2 ZFP36L1 ZFP91 ZFYVE27 ZFYVE9 ZMYM2 ZMYM3 ZNF207 ZNF217 ZNF516 ZRANB2 ZWINT

Column: elife-75526-supp2.xlsx-Top_dysregulated_genes-Frequently_dysregulated_genes_and_proteins
Caption: cell cycle and cell cycle processes to be among the top dysregulated gene sets (**Supplementary file 2**)  Frequently dysregulated genes on other chromosomes and their associated GO terms
Genes (290): ABHD17C ABLIM1 ACAA1 ACOT8 ACTL6A ADRM1 ALG2 ALG3 AMN ANKHD1-EIF4EBP3 ANKRD27 ANKRD65 ANLN ANXA11 AP3B2 APOL3 ARPP19 ASB14 ASPM ATP6AP1 AUNIP AURKA AURKB BCAP31 BCAS2 BCAS4 BIRC5 BLNK BRIX1 BUB1 C18orf54 C5orf34 C9orf85 CA4 CABLES2 CAT CBX3 CCDC152 CCDC160 CCNB1 CCNB2 CCNDBP1 CDC20 CDC25C CDC37L1 CDC6 CDCA3 CDCA4 CDCA5 CDCA8 CDKN3 CELSR3 CENPA CENPF CENPN CHAF1B CHEK1 CHP1 CIRBP CKAP2L CKS1B CKS2 CLDN9 CLPTM1L CMSS1 COMMD7 CPNE1 CSE1L CTNNBL1 CYB5D2 DCTD DDB2 DDX27 DENND2D DEPDC1 DEPDC1B DGUOK DHDH DKC1 DNAJC17 DNMT3B DNTTIP1 DPY30 DR1 DSCC1 DSN1 DUSP4 DUSP6 E2F1 ECE2 EEF1A1 EIF1B EIF2S2 EIF3B EMD EME1 ENHO ERCC6L ERMAP ESPL1 EXO1 FAM174B FASTKD4 FBXL5 FKBP10 FOXM1 FZD7 GABARAP GALNT12 GAPDH GAS2L1 GATD1 GINS1 GMEB1 GMPR GNA14 GNAI3 GPATCH1 GPR19 GPSM2 GRAP GRHPR HDAC5 HERC5 HEXIM1 HJURP HNRNPF HS6ST1 IER3IP1 IGF2BP2 IGF2BP3 IL3RA IMP3 INPP1 IRAK1 IRF2 JDP2 KAT6B KCNMB3 KIF15 KIF2C KIF3C KIF4A KLHDC7A KYAT3 LAGE3 LARP4B LARP6 LEMD2 LMNA LXN MAMSTR MAPRE1 MARCHF5 MAST4 MCM2 MCM7 MED8 MEGF9 METTL1 MEX3A MGST2 MIER1 MINDY3 MOB3C MRGBP MRPL43 MSRA MTFR2 MTHFD2 MYBL2 MYO5C NAPA NASP NCAPH NDUFAF1 NEK2 NELFCD NFKB1 NKRF NMRK1 NUF2 OAS2 ORC1 OTUD1 OTX1 PATZ1 PDCD5 PDRG1 PEA15 PEDS1 PFDN4 PIGR PIGU PIMREG PLK1 POC1A POLQ POLR1D POLR1G POLR3C PROC PRR11 PSMA7 PSMB2 PSMC2 PSMD4 PTPN18 PTTG1 RAB11A RAB27A RAB5IF RAD51AP1 RAD54B RAD54L RAE1 RAI2 RALY RDM1 RFC4 RIN1 RIPPLY3 RND2 RNF11 ROMO1 RPIA RPL3 RPN2 RTL8A RUMY2 RUMY3 RUMY4 SACK1D SAR1A SCML2 SEM1 SEPHS1 SERPINB1 SGSM1 SLC35A2 SLC35H1 SLC3A2 SMYD5 SNRPB SNRPG SNRPN SNUPN SOCS6 SPAG5 SPATA18 SPC24 SPINDOC SPPL2A SSC4D STARD10 STEEP1 STN1 TAPT1 TFF3 TK1 TLCD1 TLE5 TLR3 TM9SF4 TMT1B TOP2A TPX2 TRAIP TRIB3 TRIM21 TRIP13 TRMT61A TROAP TSR2 TTI1 TTK UBA2 UBE2C UBE2J2 UBE2S UBE2T USP27X VAV2 VDAC2 VILL XRCC2 YKT6 ZFYVE21 ZNF587B ZNF829

Column: elife-75526-supp2.xlsx-Top_dysregulated_genes-Unnamed_1
Caption: cell cycle and cell cycle processes to be among the top dysregulated gene sets (**Supplementary file 2**)  Frequently dysregulated genes on other chromosomes and their associated GO terms
Genes (282): AARS1 ABAT ABCB7 ABCE1 ACAA2 ACAD9 ACOT11 ACOT8 ACP2 ACSF3 ACSL5 ACSS2 ACSS3 ACTR3 AGK AGL AGO1 AGO3 AGO4 AHCY AHSG AIFM1 AK3 ALB ALDH16A1 ALDH18A1 ALDH1A2 ALDH1B1 ALDOA AMBP ANXA1 ANXA3 ANXA4 AP1B1 AP1M1 APOA1 APOA4 APOE APOL1 APOL2 APOOL ARCN1 ARF6 ARFGAP2 ARFGEF1 ARHGAP1 ARHGDIB ATG4B ATIC ATP6V1A ATP6V1F ATP6V1H ATPAF1 BAZ1B BCKDHA BDH1 BDH2 BLVRA BLVRB BOD1L1 C1QB C1QC C1R C1S C1orf116 C4B C4BPA C5 C6 C8A C8B C8G C9 CAPG CAPN1 CAPNS1 CARHSP1 CASP6 CAV1 CDC23 CDC5L CDH1 CDS2 CFB CFH CFP CGN CHDH CLEC3B CLIC1 CLUH CNOT11 COG5 COPG1 COPG2 COPZ1 CP CRYL1 CSE1L CTNND1 CTPS1 CTSB CXADR DAP3 DDAH1 DDAH2 DDI2 DDX1 DDX18 DDX21 DDX24 DDX27 DECR2 DEK DNAJC19 DNAJC2 DNMT1 DTX3L DTYMK DUT EDC4 EED EIF4A2 EIF4H EMD EML2 ETFDH EZR F2 FAM120A FARSB FASTKD4 FEN1 FGA FHL1 GALK1 GALNT4 GBP4 GC GCDH GCLC GCLM GGCT GLRX5 GLYR1 GPX3 GPX8 GSTA1 GTF2F1 GTF2I HDLBP HEATR1 HK1 HLA-A HLA-B HLA-C HLA-DRA HNRNPAB HNRNPK HSD17B10 HSPA14 IFI16 IKBIP ILF2 IPO5 IRF9 ITIH2 KIF11 KIF4A KIFC1 KLC4 KNG1 KYNU LAD1 LAMTOR1 LARS2 LDHA LIG3 LMAN1 LMAN2 LRBA LRP1 LRPPRC LY75 MACROH2A1 MAP2K4 MBD3 MCMBP MED1 MISP MMP1 MRI1 MRPL2 MRPL23 MSH6 MVP MX2 MYH14 MYO1G NAGK NAPA NARS2 NASP NCBP2 NDUFA10 NDUFA12 NDUFAF2 NFKB1 NFKB2 NT5C NUCB2 NUP62 OLFML3 PAK1IP1 PARP9 PBXIP1 PDIA3 PDS5B PGM3 PKM PLG PLOD1 POLR1E PRDX5 PRKAR2A PRKDC PRPF6 PSAT1 PSME2 PTCD3 PURA QPRT RAB1B RALY RANGAP1 RARS2 RHEB RIGI RPRD1B S100A6 SAFB SAFB2 SCYL1 SEPTIN8 SERPINF2 SERPING1 SLC25A13 SLC25A5 SLC25A6 SMC1A SMC2 SPR SSBP1 STAG2 STAM STAMBP STAT6 STAU1 TERF2 TF THBS1 TKT TMOD3 TNIP1 TOP1 TOP2A TOP2B TPX2 TRIP6 TRNT1 TRRAP U2SURP UBE2Z UGDH UROD USP14 USP7 VTN WDR74 XRN1 ZFR ZMYM2
